Paper: PMC5510175
Source: Rummagene, which extracts columns of genes from supplementary tables. Genes are given as human symbols even where the study used another organism, and not in the table's order.

Column: ncomms16015-s2.xlsx-ST2_A_-_Associations_21_loci-Unnamed_2
Caption: Supplementary Data
Genes (19): ACTG1, ATP9B, BHLHE40, BRSK2, ERP27, GBF1, GLIS1, HOXB3, IGSF9B, KANSL1, LRPPRC, MGMT, PEX14, POLD3, SAMD4A, SLC8A1, SYT1, TCF4, TGFA

Column: ncomms16015-s2.xlsx-ST2_B_-16_loci_het-pvalues-Unnamed_3; ncomms16015-s2.xlsx-ST3_B_-_Sensitivity-Unnamed_4; ncomms16015-s2.xlsx-ST10_-_Histology_Lookup-Unnamed_3; ncomms16015.nxml--Unnamed_1
Caption: Supplementary Data
Genes (15): ACTG1, BHLHE40, ERP27, GBF1, GLIS1, HOXB3, IGSF9B, KANSL1, LRPPRC, MGMT, PEX14, POLD3, SLC8A1, SYT1, TGFA

Column: ncomms16015-s2.xlsx-ST5_-_MetaXcan_Revised-Supplementary_Table_5_Imputed_Transcriptome_Association_Results_for_Gripstrength_MetaXcan_in_Biologically-relevant_GTEx_Tissues
Caption: Supplementary Data
Genes (24): ACTG1, ARHGAP27, ARHGDIB, ARL17A, ASB8, CHRDL2, CRHR1, ERP27, FMNL1, GFAP, H2AJ, KIF1B, LRPPRC, LRRC37A, LRRC37A2, MAPT, MGP, PLEKHM1, RAET1G, SLC35E2B, SLIT1, SPPL2C, WDR73, ZNF641

Column: ncomms16015-s2.xlsx-ST5_-_MetaXcan_Revised-Unnamed_8
Caption: Supplementary Data
Genes (6): ACTG1, ERP27, KANSL1, LRPPRC, PEX14, POLD3

Column: ncomms16015-s2.xlsx-ST7_-_Candidate_Genes-Supplementary_Table_7_Candidate_Gene_Associations_with_Grip_Strength_VEGAS_Gene-Based_Analysis
Caption: Supplementary Data
Genes (7): ACVR2A, ACVR2B, FBXO32, FST, INHBA, MSTN, TRIM63
